Paper: PMC6687567
Source: Rummagene, which extracts columns of genes from supplementary tables. Genes are given as human symbols even where the study used another organism, and not in the table's order.

Column: v1.xml-Table_3-Analyte
Genes (9): IL7, IL17A, CCL2, IL10, IL2, IL4, IL13, IL5, IL6
